Paper: PMC11662554
Gene lists read by software from the paper's tables and supplementary files (Rummagene). Names were converted to human gene symbols, whatever the organism studied; row order is not kept.

Column: 12985_2024_Article_2597.nxml-Table_1-Gene
Genes (8): IL6, IL6R, IRF5, IRF7, IRF8, OAS1, TLR2, VDR
